Paper: PMC6420765 (part 7 of 8)
Gene lists read by software from the paper's tables and supplementary files (Rummagene). Names were converted to human gene symbols, whatever the organism studied; row order is not kept.

Column: 12864_2019_5550_MOESM4_ESM.xlsx-R_D4_vs_D9-Row_names
Genes (1702): MASP1, BEX5, GSC, TRIM8, CD300A, NCKIPSD, WASF1, MRPS21, B4GAT1, ARHGDIB, SIRPA, SLC25A34, TINF2, CTNNA3, FGF16, VIPAS39, SEMA6A, TRIM71, LMO1, MEDAG, VLDLR, ZNF692, SLC14A2, SLC40A1, C14orf180, MGARP, SNX21, PPME1, PNMT, TSPAN15, PPP1R16A, RAB11B, HHATL, LYPD1, RRAGD, HOXC8, FAM184A, PPP3CC, ZNF467, GIPC1, LIN7A, STEAP2, FXYD3, MOB3C, ERCC6L, SLC16A12, TMEM40, TGFB3, SEZ6L, EPS15L1, TLE2, TRIM63, PAM, EFNA1, DLX2, MSRB3, PPP1R13B, PTPRS, DIPK1B, XIRP1, PIN1, ZFP36L1, SERPINF1, WNT5A, TRANK1, ACTN2, PLSCR5, APOD, PRKCH, OTUD3, TBX5, ANXA1, SORBS2, AASS, UBC, DNAJC6, CREG1, MGAT4C, MYO18B, ADCY2, PPP1R13L, STMN2, HPCAL1, F2RL3, DENND5B, TSPAN7, KNTC1, DACT1, GPR176, LOXL1, CXCL3, ACRBP, RIT2, GHRH, KAT2B, CDH26, RAB33A, AKAP12, MICAL2, SUPT16H, EXTL1, AMHR2, RGS16, SASH1, FGF3, FGF10, AQP10, NDRG2, TTF2, FGD6, ROBO4, TNFRSF1A, GABRP, ANG, PF4, BMP6, IRX2, PRCC, EFNB2, SLC30A3, LRRC3B, COL1A1, FBN2, ATG4D, LYSMD1, IFITM1, ITIH1, PABPC1, CBX8, JMJD8, CYP27A1, PLVAP, PLOD1, USP9X, FLI1, MSL1, SPSB4, KIAA2013, NKIRAS2, ZNF483, FAM78A, VEPH1, DLX5, ILDR2, CNN1, LRRC55, FCSK, RNF187, PHYHIP, THAP8, LBH, FAR1, AKAP14, RRAS, PARP3, VIM, CCL26, FHOD3, SECTM1, STK40, ARHGAP24, CDC42SE1, CRHBP, DEFB1, PLD3, COL4A1, TRIM55, UNC5A, RNF222, VTCN1, ZNF428, CLPSL2, RFTN1, BEND5, HK1, GDF2, UCK2, NRG1, RPL3L, PRSS23, PRAF2, BAD, IDO1, CRIP1, STAP2, PPP2R2C, KLF2, GSG1, MIXL1, IDNK, DAZL, TCEA3, GLIPR1L1, AQP1, KLHDC8B, RASAL1, PAF1, IRX6, HECW1, PLEKHH2, CBLN1, PLXNA2, SELPLG, PDLIM7, PXDC1, GABRB3, ACTA1, WWP2, DACT3, TP53INP2, VENTX, IGF2, NKX3-1, EXOC3L1, TPRG1L, BARX2, PPP1R17, COXFA4L2, KIAA1217, MAP4K2, ZNF133, RARB, RPA3, NTS, ROGDI, PHC1, TSPAN18, MYOCD, MDGA1, PTMS, DCLK1, NRP2, SMIM24, FBXO45, ESRRA, RPL12, NTRK1, DCUN1D1, CST2, COX6A2, BCAN, WFIKKN1, C19orf47, CYB5R1, SOX15, KAZALD1, GM2A, NASP, CAVIN1, GNA14, SHD, POLM, COL5A3, HELLS, ENO3, SULT1A2, TBC1D10B, SOAT1, INKA2, ZNF219, CACHD1, SLC5A9, ATCAY, VEGFD, TM4SF18, TRIM16, CPE, LIPT1, BDKRB2, EGFL7, SGCA, ATP6V0E2, IL6, GLIS1, PCBP4, KITLG, PDE6B, TMEM71, ECHDC3, HERPUD1, FITM1, LIMS2, GDF6, ADGRF5, TNFRSF11B, PGM5, CLCNKA, STYXL2, TMC1, SDHA, MXRA7, RBM25, BEND4, TRIM45, DLK1, ASS1, CACFD1, FANCA, PCED1A, SLF2, DOK4, NT5E, REPS2, TSPYL2, EBI3, PLPP7, PUF60, PTPRZ1, RHOD, PLK3, POPDC2, SERPINE2, VPS52, SLC4A7, MUC4, LRRC4, ATM, MRC1, APLNR, VGLL1, GBA2, CDH13, SH2D5, MYL6, RMND5B, ACKR1, MMAB, KCNMB1, POLL, ATP6V1G2, RPL41, MND1, PSMB8, ODAM, CDKN1A, RHOH, MCRIP2, FGF12, C13orf42, CD164L2, VSTM2L, TMT1A, ZNF385A, EPOP, CD244, ITFG2, SRARP, COL15A1, REN, HCK, ZNF503, TFPI2, GAL, RARRES2, ARHGDIA, FGF17, RNF208, TBC1D17, BORCS8, PLPP4, TNRC6A, BST2, AHSG, CLPTM1, HLA-B, PPIP5K1, STAB1, HLX, NICN1, SDSL, DDX21, AKR1C2, LMO2, RAB26, HTR2C, TNS4, KCTD1, FABP1, PPP1R15A, RIF1, ZNF580, TFEB, MYL4, TMPRSS11E, LIPC, STX1B, RGS17, ZNF653, CALCRL, BCL2L1, TEAD3, WWC2, SPINK4, GATA5, PLA2G4F, ITGA2B, WNT8A, PTPRB, PFDN4, PLEKHG1, TMEM80, TMEM176A, PTPRE, CEBPA, SCYL1, C3orf18, SELENOI, CIAO3, FXYD1, UST, CENPF, FGFBP3, VASH1, ACP2, TCF25, TLE6, DPPA4, TSPAN32, TRIM9, SNAI1, MAGEB17, MESP2, UBE2L6, ADM, MMP15, SUSD3, MLLT11, QSER1, OGG1, MYL3, LTBR, TMEM64, SLC30A10, DYNLT3, GAS2L1, PHOSPHO1, UNC5D, XRCC4, ST3GAL3, FGFR4, AVIL, EMP2, MAEA, TEX15, RHOJ, SLFN13, PTGES, SFXN4, CD1D, DDIT4, HRK, RBP4, TGFB2, SCARF1, PCP4L1, AQP5, ECH1, CSTF3, SLC16A3, TMIGD2, EMILIN3, SPRY4, FRMD3, SNTA1, MT1F, TAL1, HID1, MEX3D, PHLDB2, EEFSEC, KLK5, TSPAN2, MARCHF3, SH3RF2, LRRC10, CDC42EP3, CTF1, CDKN1C, PLAAT5, LHX5, RIPPLY2, AFP, SP8, ZCCHC12, CACNA1E, RETREG1, ENG, RAB1B, ABI3, MEIS2, HLA-E, MAPRE3, HRC, SERPINC1, TERF2IP, EEF1A2, CHRNA9, CDH22, SULT1A1, ADRA2B, QRICH2, PPP1R16B, FBXO27, LHX6, KYNU, LTBP1, PF4V1, THAP12, BOC, PLEKHF1, MAMDC4, ADHFE1, COL6A3, MMP25, MOBP, LINGO1, CENPN, PCGF5, PRR14, RIGI, SPIB, CHST6, VAMP2, POLR3G, MEGF10, HAGH, UNC13A, MMP11, PPP1R1B, CALB2, PRDX2, ACTA2, SLC39A8, SEPTIN5, HAPLN1, CLCNKB, STEAP1B, RAMP2, CYP46A1, CST4, PRKAG2, TMUB2, HEY2, LRRC4B, DDIT4L, ABCC12, GGTA1, TMEM176B, HAS2, SLC7A4, DPF2, ACTC1, COQ10A, RASD1, BCAM, COBL, TNFRSF11A, GPR68, RING1, AP1M1, VASH2, TBX1, CPNE2, DCAF6, MATN4, TNNT1, LUM, TMEM127, NRN1, DOCK5, GNG11, KCNK3, DPF3, FSD2, NEURL1B, CSRP1, ACSS2, TAP2, HACD1, GATA4, TDRP, UCP2, TMX4, PLAAT1, LSMEM2, COL9A2, CNPPD1, C1QTNF1, TPRA1, PHACTR3, WDR18, PKP2, UBR5, NREP, CLBA1, MIEF2, ACVRL1, MAPKBP1, FIBCD1, FOSL2, FLT4, MYRFL, ATOH1, ADAM15, GIMAP8, USP43, ASPHD1, BMP5, CTSB, ENTPD2, IER5L, FBXO25, GPI, POU5F1, DIRAS3, RFNG, MLXIPL, TMEM59L, C8orf58, HES4, BCO2, XIRP2, PEDS1, IRF7, CLDN4, ATG4A, GLIPR2, SPAG4, PLN, TAFA4, ARFGEF3, SESN1, ENTREP1, RAB3B, PPM1E, PFKFB3, SP6, SH2D3C, GMFG, PPP1R1A, NPPA, CAMK2B, PAPOLA, PDK1, FSTL3, NCAN, SALL3, ACSL1, COL24A1, ATP6AP1, NMU, SUGCT, PLAAT4, CES2, L1TD1, ARRB1, WNT11, PCDH19, NR1I3, RAB35, GARIN1B, FOXB1, RBM23, GNA15, EMC10, NSG1, LY6H, TMEM255B, DRD2, LYPLA2, IRF2BP1, CRYAB, ELAVL2, AOX1, TMEM9B, TBX2, SLC22A17, IFI16, SRI, MAP4K1, CD300LG, TBXT, FARSA, TGFB1I1, TAGLN, CAMK2A, JUP, CENPH, YTHDC1, SHE, TM7SF2, DTNA, MFAP4, JMJD6, ISL1, SLC34A2, PTPN6, MYCT1, MPPE1, CAMK1G, ZNF408, CRIP2, APOC1, SULT1E1, EFHC2, NOG, PRKDC, ZNF444, DPPA3, TMEM204, KCNK17, NEDD9, LPAR6, NLRP1, GADD45G, CDX2, MMRN2, PRSS22, MRAS, ARHGAP31, JOSD2, MAN2B1, CYC1, PMAIP1, KRT17, ATP5F1B, CACNG6, KRT23, SSH2, G6PD, CDHR1, IGDCC4, KCNQ1, PPP2R3B, OGT, SPHK1, USP21, TRAF4, CXCL14, FEZ1, LRRN4, MESP1, NFYC, STUM, TNP1, SLC25A20, TAF4B, ADAM28, TUBA4A, GRAMD2B, CLDN5, ZBTB7C, L1CAM, TRIM69, PDZD4, RABGGTA, LRP3, STAC2, LAPTM5, HOXA9, IDH2, MLLT3, SBSPON, IGFBP5, PSKH2, MAP3K21, DBNDD1, NHLRC1, LDB3, CENPE, CREM, NDRG1, SOBP, TF, CXCL1, CORO2B, VCAM1, PDGFA, MARCHF11, CPNE4, GMPPA, MYH7B, THEM6, BMP7, C1orf21, PLG, FAM124B, SACS, CORO6, BCS1L, ITPKB, FOXE3, SYT13, GSS, TRAF5, FN3K, SCMH1, PIK3R5, RBM42, BCAT1, HTR1E, RBM24, ABHD12, CMYA5, ELN, TSC22D4, KIAA1191, DPP7, CAPRIN2, SNAP25, DIPK2B, S100A14, CYP1A1, TMEM163, ATRNL1, KCNA5, VAMP5, MAGED2, IGFBP3, PTH2, CDKN2A, NTRK3, FKBP1A, EMP1, PTAR1, FGF4, ATP6V0D1, TCAP, ERF, F2RL2, EGFLAM, PNN, GYS1, IGFBP7, ATF6, TMEM25, TGM2, PTP4A3, GRIK3, UCMA, LNX1, PSAPL1, NR2F2, DIAPH2, TNNT2, GJA1, TRDN, AGFG2, TRH, RTL8C, LCK, GSN, EIF1AD, PABPN1, KCNJ11, CER1, NUFIP2, DDX46, SERPINA1, ABRA, CASQ1, UNC5B, SH3KBP1, FPGS, PLK2, HES2, IFITM2, GPRIN3, PPARGC1A, FAM110A, LGI4, LHFPL4, MYOZ2, GIMAP6, CXCL5, CXCL6, LRTM1, ITLN2, MIMS2, CAPG, TEX2, H3C1, DCLK2, GIPR, ROBO1, RASSF5, GDI1, SHISAL2B, MTFR1L, ATP5MC1, MDK, C11orf21, NKX2-6, LYL1, GLTP, NKX2-3, LMOD1, SOST, CRH, PTGES3L, FHL2, PARM1, NCALD, RGL2, MAGEA11, TOP2A, ZSWIM3, COX7A1, RCSD1, HSPB3, RXRG, DNAH9, CACNB2, NHERF2, TBX20, CHST4, PIM2, PEMT, KIFAP3, PDK2, CFAP65, ESYT3, OIT3, SLC27A6, RAC3, BNIPL, FN1, FRS3, LDB2, GDF11, CHGA, UQCRC1, EPN3, SMARCD3, CLTB, PLPP2, GRM4, ZNF518A, FGL2, UGT8, LRRC20, CKM, MED9, IL16, CSKMT, RALGDS, NECAB2, CNRIP1, RHOBTB3, CCDC60, CAPN3, ATF6B, NDN, CDH4, ACTR1A, RRAD, MYADM, PGLYRP4, TUBB2A, INTS15, NMNAT1, MDN1, DACH1, DES, SNAI2, SLC25A4, TP53I13, MYADML2, NPY5R, KCNH7, TM4SF1, CPTP, CPAMD8, CASZ1, GLB1L3, ECM1, F2R, KRT7, ARG1, KCNH2, KCNA7, PLA2G2A, AFAP1L1, OLFM1, PRR15, MAFB, ANXA4, SYNPO2L, CCDC92, BCL11A, TBX6, PBX3, ID4, RNF14, NDUFAF3, MYOM1, S100A10, KLHL22, MST1, TNMD, OLFML2A, NFASC, DNAJB2, HOXC9, FITM2, MYL7, BAK1, ADRA2A, SAMD10, LHX1, PDLIM3, MAPKAPK2, ZBTB22, DDAH2, CAMK2N2, REEP1, ABCG2, CDK9, CCDC169, LIX1, SMTNL2, TREM2, PARS2, RPL22L1, MBD6, WDR13, OTX1, TECRL, FGF18, ENPP1, SLC2A9, SYNGR2, CHL1, AKT1S1, NFE2L2, TIE1, TOMM7, CORIN, PRPS2, CCKBR, CRYBG1, TRAPPC14, CKS2, AGT, MYH13, IRX3, ZIC3, PKIA, FGF19, C19orf33, MPPED2, ZNF764, CAPN1, TP53I11, NIPSNAP3B, PCDH10, FBXO40, DHRS9, TCIM, NKD1, GATA2, REPIN1, USB1, NRSN2, PRDX1, TMEM8B, FBXL22, RSPO3, ITGB6, LRRC63, TET1, GSG1L, FOXF1, VEGFB, MVK, SGPP2, DLL4, TAPBPL, COL3A1, NPDC1, DVL3, APOBEC2, RYR2, CACNB3, WNT6, HOXB2, CAMKV, STC1, ADGRG1, WDR93, KANK1, COCH, LSM5, ZNF579, RELA, C1orf105, ZDHHC22, TAX1BP3, CLEC14A, TPM2, GPRC5B, TFAP2A, ZNF771, TTC23, DOC2B, TSC22D3, CBX4, NFKBIZ, GATM, PLCXD3, PRKACA, AK1, PLAAT3, PRADC1, SORD, ZNF205, ZNF775, TMEM53, MYBPHL, NTN4, LRP10, SOD3, RAI14, REC8, FDXR, EMCN, RASSF4, PAPPA, DYRK1B, CFAP95, EDNRA, ZMAT4, TMSB15A, MEF2D, GFPT2, GAD1, NOXA1, CCDC172, IL20RA, CLDN9, POPDC3, UBE2QL1, SOX18, S100P, SERPIND1, RET, MOG, CHCHD10, RASL12, ZNF121, MT1X, SLC1A4, SAMD3, APOC3, SFRP2, BRD3OS, MSGN1, GDPD5, IZUMO2, KCNJ2, SMPX, HOXB9, SAMD14, TMCC3, MAP1A, RTBDN, NECTIN2, LIX1L, HSPB7, PFKP, RAB5IF, THSD1, AKR1B15, CMTM5, RTL8B, TMEM117, ANPEP, NXNL2, SCHIP1, SST, PEA15, MEIS1, PPP1R3G, TPPP3, AIF1, ZNF35, STARD9, ZNF865, DOK7, HEY1, ANGPT1, TNNT3, XXYLT1, ETS1, GUCY1A1, TMEM100, HSPB2, CLEC1A, RHOC, DAPK3, SIRT6, CRIPTO3, AKR1E2, R3HCC1, CD34, GFAP, MGA, DUSP7, GYPE, WDHD1, GSK3A, ZFAND2B, ABHD17A, KIF5C, PYGM, ECEL1, GSTK1, ACADS, N4BP2L1, CRLF1, DMRT3, NLGN4X, GPC4, CREB5, COLEC11, RFWD3, KLHL6, NPY, UPK2, KCTD21, WFDC1, KDM6A, SP5, MYOZ3, FRAT1, TESK1, SHC1, NXF1, ACTL6B, ZNF688, ASB8, CS, NID2, CLK3, CAP2, JPH2, PPP1R12B, RARA, LARP7, ITGA8, ANKRD44, IL17B, FMNL2, GIMAP4, TSEN54, PPP1R11, TTN, FAM219B, ADCY1, ESM1, ATP1A2, LGALS3, FLT1, SUPT7L, CCNJL, UNC45B, PGPEP1, SMYD1, JAK1, SIAH3, NECTIN4, H2AC8, IL12RB2, FAXDC2, MYZAP, MAX, MAP3K20, VPS37B, UBXN6, SLC47A1, LEFTY2, MCM3, PFKM, GOT1, VGLL4, MYH6, ASPDH, CSRP3, KRT19, SLC1A2, ESAM, CACNG4, POFUT4, MUS81, PLEKHA1, TMEM187, CECR2, GRIN2B, ADSS1, ATP1B2, RCOR2, PLOD2, JPH4, B3GNT7, ADRA2C, PEAR1, TRPC4, ATP13A5, SMIM3, HTR7, KIF1A, IRF2BP2, SPINK1, ZMYM2, LYPD6B, DMPK, HSPB6, INPP5D, KRT16, HCN4, PLB1, FAM3A, RBBP8NL, VGLL2, CYP26C1, CST1, ZAP70, FGF8, KLHL30, SPEG, RGS3, ZNF488, LARGE2, ASB12, P2RX6, SOX7, MXRA8, ADAMTS18, MMD, INTS6L, PPP4R4, MECOM, RNF207, DAP, MED7, FAM24B, KIT, HOMER3, HNF1B, PDLIM5, NTF4, TLX1, RNF152, TNNI1, CTTNBP2, ANKRD1, SPMIP8, DUSP26, ERVMER34-1, MYOM2, GPM6B, IQSEC2, ARL2BP, ALPL, STRA6, GALNT3, ATP1B1, COQ9, PGF, TTC39B, CD177, XG, HES3, COL11A2, GLIS2, SELENBP1, CDH5, TNFRSF1B, ZNF671, PTPN14, ITGB1BP2, RALB, MRI1, NKX2-5, COL4A6, SLC29A4, TMPRSS13, PHEX, GNRH2, CDKN3, SSH1, DGKK, TASOR2, HOXC6, NDUFV1, TP53I3, BIN2, AMER3, GSTM4, MEF2C, NEBL, CITED4, ERICH2, TRPC6, RIMS4, CISH, SLC25A23, PIGT, BRCA1, CHD9NB, APBB1, CDA, GCOM1, ASB2, SALL1, DGKI, LGALS12, SLC2A1, TGFBI, ADIPOR1, SMPD1, HES7, THRA, ADCK2, PCDH8, HAND2, FOXC2, ERP27, LGR5, KLF4, DRC7, LRMDA, SGK1, ST7, ADGRG3, SNTG2, FXYD6, VWDE, DUSP5, BORCS6, WNT2, C19orf73, ATOSB, PGAP6, ADPRHL1, SLC1A3, MTUS2, GRINA, TRIM54, BAMBI, GPRC5C, PLEKHA7, PRKAB1, PDGFC, POMGNT2, A2M, SLC25A11, ABTB2, S100A4, INKA1, UPK1A, NIPSNAP3A, YBX3, ZFYVE19, S1PR1, MUL1, FBXW4, USP2, PHC2, SYT2, TMOD1, SYTL3, DEPP1, PYCARD, TFAP2B, PEG10, PPT2, CPNE5, CCND1, KRT8, DPYSL3, ICAM2, GRHL1, EVX1, PKM, ALAS1, KLKB1, TMEM198, PCK1, PIGS, TMEM106C, ZNF362, SYNE1, RBM38, OSMR, GPX3, AKR1C1, GPS1, C11orf96, CD53, BCAS3, INPP4A, COP1, PET117, TMEM250, A1BG, MCM4, ADCY4, CXCR4, CNTNAP2, PRPF40A, PARP12, CD74, TMEM132B, TOMM40, TYROBP, MYL9, TMEM175, ATP12A, GPR55, SLC1A6, MN1, FBXO32, SRL, SCN3B, CRYBA4, TMPRSS4, SLC15A1, NCKAP5, PPP1R3C, CACNA1D, ACAA1, PLAU, SLC8A1, P2RY6, SFXN3, GDE1, RESF1, KMT2A, COL2A1, RGL1, IRX1, CRIPTO, PPFIBP2, OLFML2B, TNNC1, NANOG, PEX11B, IGFBP6, NPAS4, CMTM3, NOLC1, SERTM2, PFKFB4, LCP1, PHLDA3, SULT1C4, APELA, ADAMTS16, SLN, EPAS1, LAIR1, ASCC2, CCDC3, USP44, JAKMIP1, RTN4RL1, MIS18BP1, TEK, LRRTM3, TNNI3, CACNA1G, SLC48A1, FGF21, USP5, GYPB, OBSCN, FCN3, JCAD, SPNS2, MITF, TACSTD2, GRPR, C6orf132, SCUBE3, PRPH2, ZG16, CYSLTR2, LGI2, CREB3L3, MAZ, PBX2, ECSCR, AGPAT1, CD82, FAM124A, HGD, DYSF, TPM1, CARMIL2, CD93, DLL3, LIN37, COL22A1, SVIL, SHISA6, GPD1, INPP5A, CKMT2, CYFIP2, COPZ2, PRRC2C, IL17RD, FILIP1, TSPAN31, CCDC69, EOMES, LRP8, GNG4, KLHL41, ORAI3, ADGRE5, GATA3, FCER1A, ME3, KLK13, TGFBR2, DOCK11, TINAGL1, PECAM1, PYDC1, HHIPL2, DNMT3B, TENM1, RAB40C, CDX1, VRTN, PKDCC, JAG2, PLAT, PCYT2, TMEM41A, KCNIP2, PNPLA4, IGFBP4, NKTR, EID3, TMED4, LPL, GJA5, ADAMTSL4, ALDOB, LMOD2, OSR1, PCSK1, FXYD7, SEPHS1, FBXW5, VAT1L, FABP3, DUSP4, CIRBP, PPP1R14C, PALLD, HOXB3, ABTB1, TMEM151B, MUC12, INAFM2, GJA4, BTBD6, NDUFV2, ARFGAP2, STING1, ENO1, GRID2, SLC27A4, SH3GLB2, IL23A, SHFL, LEFTY1, GPR162, MYH7, RNF10, MYBPC3, CRYGD, HSPB8, C6orf136, COX4I2, EDN1, IL4R, SUOX, TPK1, NUP153, NARF, DGAT1, SMOC1, STOM, CDH11, LRRC39, PDZD7, G0S2

Column: 12864_2019_5550_MOESM4_ESM.xlsx-R_D4_vs_D9-gene_id_x; 12864_2019_5550_MOESM4_ESM.xlsx-R_D4_vs_D9-gene_id_y
Genes (1705): MT1F, GSTM4, SFXN3, SOAT1, SP5, DIRAS3, CAP2, MAP4K2, KIT, UNC45B, ABHD17A, PPFIBP2, BCAS3, PCP4L1, TEX2, NID2, CORO2B, KCNJ2, RIGI, TNMD, LMO1, CDH13, C1QTNF1, MIMS2, FITM2, RAB26, CLPSL2, CAVIN1, PPP1R12B, LRRTM3, PEG10, LMOD2, DLX5, MARCHF11, TMEM163, STC1, LHX6, KCNK17, STRA6, P2RX6, RNF222, MMAB, MPPE1, MSGN1, ANG, SIRT6, RASD1, PF4, WDR18, TP53INP2, IFI16, GYPB, RARB, DCUN1D1, XRCC4, TBX20, SMOC1, SLC34A2, ZFYVE19, CER1, PLEKHF1, AQP10, TFAP2A, SH3KBP1, FXYD6, LOXL1, PYCARD, PLB1, AKR1C1, SLC39A8, ERP27, CLCNKA, TMEM25, CPNE5, TRANK1, ZCCHC12, C11orf21, MAGEA11, TAFA4, RHOBTB3, MTUS2, PRADC1, AIF1, ROBO1, UGT8, OTX1, ANGPT1, MYOM1, TMEM132B, PPP4R4, THAP12, CCND1, CLEC1A, DPPA4, MESP2, MDK, LIX1L, CDKN1C, CYP1A1, SLC1A4, ITLN2, ETS1, DDX21, GSC, LBH, TOMM7, TGFB2, PLN, H3C1, PLOD2, TENM1, HECW1, JAG2, DMRT3, NOG, NLGN4X, IGFBP4, KCNA7, TAPBPL, STUM, GM2A, HHATL, EMC10, REEP1, REPS2, MYO18B, MAP3K21, VAT1L, BCL11A, ADAM15, PRR14, NR2F2, LYPD1, FAXDC2, TBX1, EID3, RNF208, SUSD3, SNTG2, GGTA1, SERTM2, PLK3, ABCG2, PDGFA, PGM5, FGF8, TCF25, ILDR2, PRSS23, RNF187, OSR1, MED7, IGFBP7, SFXN4, SUPT7L, DPF3, SYTL3, PPP1R1A, LUM, NEDD9, PABPC1, PKM, OLFM1, CAMK2A, BEND4, LIX1, LGR5, PTGES3L, FGF16, PLPP7, LSM5, SERPINE2, GRPR, TMEM100, IGFBP6, MMP11, USP5, PPP1R3G, SEMA6A, COL6A3, PEA15, ASS1, KANK1, ARHGAP31, ECM1, FAM124B, GFPT2, PRPH2, GAD1, WFDC1, TRIM55, NRP2, ZMAT4, TFPI2, ADAMTSL4, SPINK1, HPCAL1, DYNLT3, CDC42SE1, FAM219B, EDN1, PDK2, PLAAT1, RIT2, SLC25A20, GPC4, HES7, CBX4, GPR68, SCUBE3, HHIPL2, DEPP1, ABCC12, FHOD3, RGS17, CAMK2B, DHRS9, PET117, CRHBP, SLC1A3, IRX1, GSS, TMEM8B, UST, HRK, DDAH2, SRI, INPP5D, CLDN9, NRG1, GOT1, RYR2, TMEM59L, ITFG2, SLC5A9, TMEM198, ALDOB, GPR162, RNF152, CHST6, FOXC2, RHOD, GLIPR1L1, MMP25, IGF2, HCN4, IL12RB2, CDX1, TPM1, NXF1, EEFSEC, CREG1, PPP1R13B, RMND5B, REN, STARD9, SUOX, GCOM1, MAP1A, UPK2, BORCS6, G0S2, CAPN1, XXYLT1, TSPAN2, GIMAP4, CD34, TDRP, PBX3, ZNF488, ZDHHC22, ACKR1, AKR1C2, PTPRZ1, TECRL, TRIM54, PRAF2, RFTN1, FILIP1, XIRP2, RPL12, FBXW4, PKIA, RBP4, RESF1, MEF2D, PIGS, ECSCR, AKR1E2, ATP1B1, PBX2, BEX5, RTL8C, NDUFV2, ENO1, SMPD1, SLC30A3, TAGLN, BAK1, FANCA, PPP1R14C, GATA4, DMPK, CFAP65, ADCY1, AKAP14, STAB1, MLXIPL, PNPLA4, IGFBP5, CACNA1G, PHOSPHO1, COX6A2, NMU, STK40, NPEPL1, EVX1, AVIL, MDN1, OTUD3, HAGH, SMIM24, NICN1, ME3, ANKRD44, CTSB, MYL3, SLC48A1, CPE, CALB2, NECTIN4, LRRC39, PNN, ERF, PIM2, PTPRS, ADAMTS16, AASS, CACNG4, HSPB8, LMO2, MITF, PLA2G2A, CAPG, ACTN2, FBXO25, STING1, KLF4, RABGGTA, PARP3, DOCK5, WASF1, MGA, TCIM, MICAL2, BNIPL, ZNF444, CSKMT, PTPN14, IQSEC2, SPINK4, FXYD7, FBXO27, MAZ, MEIS1, OGT, PCGF5, PTH2, ZG16, SCMH1, TRDN, NEBL, KIAA1191, CPNE2, KCNIP2, FN1, SELPLG, USP44, LINGO1, TESK1, SLC2A1, ZNF35, GPS1, ATF6, ITGB1BP2, CDH11, HELLS, EXOC3L1, CD300LG, BAMBI, SP6, CTF1, SELENBP1, CRIP2, CHRNA9, ITGA2B, IDO1, NT5E, KCTD1, EMP2, ELN, PRCC, PRKAG2, GNA14, RXRG, EFNA1, PPP1R15A, KLF2, CBLN1, TMEM9B, ABTB2, CKMT2, TNNI3, PTPN6, MATN4, ELAVL2, CCDC92, CBX8, NKD1, ASB12, MAEA, TNNC1, EPAS1, NRSN2, PFDN4, ADGRF5, USP2, MYBPC3, TEK, INKA1, TCEA3, GYS1, CNPPD1, ARHGAP24, GDPD5, DDX46, ANXA1, GPI, ATCAY, CCNJL, MRI1, RARRES2, PHLDB2, FIBCD1, LGI2, SECTM1, TNNI1, AP1M1, TSEN54, INPP5A, AFAP1L1, LYPD6B, KRT16, MAPKAPK2, TMEM176A, ACTA1, TRH, PPP2R3B, RNF14, SLC40A1, KIAA1217, NMNAT1, NEURL1B, CD177, PUF60, TRAPPC14, SLC30A10, CORIN, VPS37B, PPARGC1A, PLAT, RRAD, ENPP1, VASH2, RET, FGF21, RGL2, CCDC172, MUC12, MAX, COX7A1, FHL2, SCN3B, WWC2, RASSF4, MAGED2, GDI1, ASB2, SCHIP1, APOC1, IER5L, GIPR, RAB3B, DNAJC6, ZNF579, ADRA2A, PKP2, CORO6, TOMM40, JAK1, TNNT2, COL1A1, ORAI3, PHC2, RPL22L1, ABI3, SELENOI, STEAP1B, TSPAN18, KLHL6, NCKAP5, INPP4A, UPK1A, TRPC6, TGFBR2, SDHA, CDH26, NKX2-3, MGAT4C, VEGFB, CHST4, FXYD1, TRPC4, CD82, FAM110A, TNFRSF11A, PTP4A3, TAX1BP3, LRRC3B, SYT2, ADCY2, SHISA6, FSD2, LARP7, PARS2, FRMD3, MAN2B1, SPHK1, CDH5, SFRP2, PPP3CC, PYDC1, SLC16A3, CST2, SNX21, EGFL7, F2RL2, CRIPTO, WDHD1, PRRC2C, PPME1, TSPAN7, DCLK1, A4GALT, PEMT, MESP1, CES2, SULT1C4, POMGNT2, CSRP1, GJA4, CECR2, KLK13, MND1, GABRP, RBM38, GABRB3, THRA, SLN, SHC1, HSPB2, HLX, CNN1, POU5F1, HOXB2, S1PR1, IDH2, CD1D, LRP8, TIE1, GDF2, HK1, RAB33A, TSPAN31, HOMER3, BCS1L, NPAS4, ACVRL1, ACSS2, GSN, BRCA1, GPX3, ATOH1, JMJD6, DIAPH2, SULT1A1, PLAAT4, C14orf180, FABP3, TMEM175, KDM6A, TNNT3, H2AC8, ZNF771, GJA5, ERICH2, FMNL2, ARHGDIB, OLFML2A, S100A4, GHRH, CPTP, TTC39B, CLCNKB, IRX3, DYSF, TFAP2B, TPM2, SMIM3, NDN, SHD, SLC25A11, XIRP1, FGF10, LHFPL4, C8orf58, ARHGDIA, AHSG, S100A10, TSPAN32, TMEM187, TSC22D3, TEAD3, APOBEC2, MCM3, RHOH, PLA2G4F, VCAM1, FOXB1, LCP1, LDB3, SVIL, TF, CHCHD10, CS, SPIB, LGALS12, CRIP1, ROGDI, FGF18, NCALD, TRIM45, MCM4, DBNDD1, TLE2, AGFG2, LNX1, APOD, ADGRG3, MDGA1, CDX2, FAM124A, PLEKHG1, ATP6V0E2, CAMKV, MUC4, SAMD14, POLM, VTCN1, CYP46A1, ZNF865, TNS4, AGT, COBL, PTAR1, MYOZ2, ATP13A5, SGK1, TMEM80, IGDCC4, APOC3, LARGE2, ICAM2, PEX11B, SNTA1, TINF2, PLEKHA7, NIPSNAP3A, ATP6V0D1, SOX7, MAPRE3, PIGT, TMEM41A, QRICH2, KLHL22, MYL4, WDR13, GJA1, ZFP36L1, PLPP2, NDUFAF3, HNF1B, BARX2, HAS2, IDNK, TTN, DDIT4L, ZNF653, GRHL1, GADD45G, SYNPO2L, JUP, PRDX1, FGL2, MYADM, NOLC1, NKX2-6, RPL41, KRT8, NUP153, BIN2, TMEM204, ATP5F1B, LRRC20, RRAGD, TP53I13, ZFAND2B, PLK2, DNAH9, DPPA3, DACT3, LY6H, DLL3, ITIH1, FBXO32, PCYT2, ZIC3, CACNA1D, PF4V1, ST7, PLAU, GNG11, GMPPA, PPP1R3C, RRAS, PPP1R16B, ARL2BP, RBM25, CHN2, DOK4, KLHL30, C6orf136, GATA2, PRKDC, GDF6, DEFB1, CACFD1, HOXC6, SOX18, ADCY4, POU5F1B, TMEM250, COL24A1, CACNB2, ADM, CDA, SLC8A1, TAP2, PPP2R2C, RAB11B, GAS2L1, L1TD1, ZNF467, RGL1, FGD6, IZUMO2, ESRRA, CREM, GSG1, ZNF385A, PSKH2, WNT2, ATOSB, SUPT16H, CST4, JOSD2, CXCR4, FGF19, PEDS1, FBXW5, UBR5, COL4A6, GUCY1A1, ESYT3, DACT1, TMEM117, BCAN, TRIM8, CCDC3, RHOC, VSTM2L, VGLL2, TINAGL1, HID1, PDZD7, GPM6B, LSMEM2, MGARP, FGF12, SYNGR2, ZMYM2, KIF1A, INAFM2, KCNH7, SLC7A4, CYP26C1, ADPRHL1, TOP2A, HCK, LYSMD1, NPPA, LDB2, SPSB4, NECTIN2, TLX1, LRRC10, PDLIM7, CPNE4, CLK3, IFITM2, BCAT1, GMFG, TAF4B, GNRH2, DUSP26, ITGB6, GAL, UCP2, CLPTM1, UBE2QL1, COCH, PCDH8, TP53I3, EFNB2, HLA-E, MFAP4, CITED4, PDLIM5, IFITM1, TRIM9, ZNF503, ACRBP, PDE6B, UNC5B, XG, MYH6, CDC42EP3, SOBP, COPZ2, PABPN1, FARSA, NDRG2, FGFR4, MYH7, MARCHF3, NPY, EPOP, CACHD1, POLR3G, SLC22A17, PSAPL1, CACNB3, ZNF692, SERPINC1, IRX2, CRLF1, CCDC169, TMEM176B, UQCRC1, ATP6V1G2, PDLIM3, OBSCN, CCDC60, EXTL1, FBN2, ADAMTS18, KCNH2, PLVAP, FN3K, CRYGD, CXCL6, IRX6, GATA5, FCN3, NREP, POFUT4, WWP2, CRYAB, SMTNL2, DGAT1, PRDX2, SGPP2, FRAT1, DPF2, ADRA2C, ANPEP, KLKB1, FOSL2, PFKFB3, ZNF133, DUSP5, PHACTR3, STOM, RARA, CLDN4, KIFAP3, HSPB3, STEAP2, MRC1, GNA15, MPPED2, TMEM151B, GYPE, TGFB3, PLOD1, F2R, GRIN2B, G6PD, PGLYRP4, HTR7, C11orf96, RNF10, LRP10, PAM, MLLT3, GPRC5B, PPP1R13L, PYGM, YTHDC1, DAZL, MYL6, JPH4, ESM1, TGM2, DTNA, VPS52, TMEM127, KAT2B, IL4R, CACNA1E, SAMD10, MUS81, LIPT1, PGF, LGI4, HEY2, IGSF9B, SPRY4, GRM4, CD53, AGO2, TM4SF1, SSH1, ZSWIM3, DOC2B, CLBA1, HGD, PCSK1, BEND5, SLC25A34, SMPX, IL6, EDNRA, C19orf73, DRC7, PGPEP1, ZAP70, POLL, ASCC2, PARP12, ATG4D, GARIN1B, PMAIP1, RASAL1, NUFIP2, P2RY6, LGALS3, THSD1, HOXA9, DUSP4, TNP1, TMPRSS11E, DVL3, RGS3, HEY1, C19orf47, CENPN, FLI1, PHLDA3, EMCN, MOG, STAP2, KCNJ11, REC8, APELA, PIN1, NTRK1, ATP12A, KRT19, TMCC3, VIPAS39, RIMS4, CD300A, ASPHD1, NKIRAS2, MOB3C, MOBP, MUL1, CMTM3, DAPK3, PTPRB, MAGEB17, HTR1E, RALB, TMPRSS4, PALLD, PLAAT3, ABHD12, NSG1, L1CAM, JAKMIP1, BMP7, ZNF408, CDK9, FCER1A, DPP7, LRMDA, FGFBP3, RFWD3, C19orf33, LIN7A, MAP4K1, LOC102724197, BDKRB2, LRRC4, PLCXD3, RHOJ, PECAM1, TET1, OIT3, FAM184A, FLT4, GATA3, TMEM40, CD244, RTN4RL1, HAND2, TBXT, TMC1, UBC, ECHDC3, DOCK11, DLX2, GRAMD2B, SRARP, CDH22, SST, MMD, ZNF362, DPYSL3, PCDH10, OGG1, SBSPON, NARF, RBM42, CIRBP, FBXL22, SORBS2, ZNF775, VGLL4, MST1, GRIK3, HLA-B, DGKK, ACADS, TUBA4A, CXCL3, TTF2, CDH4, PFKFB4, CASQ1, MRAS, R3HCC1, ZNF428, PLG, VAMP5, PAF1, AKR1B15, SNAI2, IRF2BP1, WNT11, TBX2, MMRN2, PXDC1, ACTC1, ASB8, GPRIN3, TP53I11, ITGA8, GDF11, TMEM106C, USP43, TBX5, TNFRSF1B, EBI3, GIMAP6, DNMT3B, DES, HES3, TMT1A, TPRA1, RTL8B, KIF5C, ARRB1, ADHFE1, TCAP, MAPKBP1, TMEM255B, LIPC, PRR15, WDR93, SEPHS1, RAB1B, PCBP4, PLXNA2, NKX3-1, HACD1, YBX3, RTBDN, RSPO3, FAM78A, MYH7B, SGCA, IRF7, CPAMD8, MYZAP, NRN1, PPP1R17, CALCRL, SRL, TTC23, A1BG, HSPB7, DIPK1B, RAC3, FAM3A, ANXA4, SH3GLB2, CTTNBP2, SAMD3, FPGS, SOST, ZBTB7C, NLRP1, RASSF5, TMIGD2, TNFRSF1A, RAMP2, PTPRE, GSK3A, DNAJB2, SPNS2, SPMIP8, ARFGEF3, THEM6, EPS15L1, CRYBA4, USP9X, LAIR1, HOXC9, TMED4, CXCL14, APLNR, NCKIPSD, PFKM, MYOZ3, GALNT3, A2M, COLEC11, ANKRD1, FOXF1, EFHC2, VENTX, DCAF6, ALPL, MXRA8, PSMB8, CDKN2A, GPRC5C, CMYA5, MYOCD, WNT8A, S100A14, STMN2, SH2D5, EOMES, SLC29A4, TERF2IP, IGFBP3, CKM, DDIT4, SCYL1, ECEL1, C1orf21, C13orf42, CSTF3, HERPUD1, ADAM28, PGAP6, PHC1, UCK2, STX1B, KNTC1, IL16, PKDCC, BMP6, LIMS2, PPM1E, ENTPD2, AQP1, COP1, SULT1E1, IRF2BP2, RPL3L, SIRPA, NCAN, RCOR2, CYFIP2, SLC25A4, LRRC55, COL2A1, TREM2, SERPINF1, VAMP2, LCK, SERPINA1, TBX6, CRH, ZNF580, HAPLN1, FBXO45, SEPTIN5, GLTP, LEFTY1, ODAM, MRPS21, CKS2, GPD1, ATP1A2, NHLRC1, CCKBR, OLFML2B, KMT2A, SORD, SOX15, GNG4, LYPLA2, NTF4, NIPSNAP3B, GATM, PRICKLE4, CST1, ATRNL1, UNC5A, LEFTY2, LIN37, ACTR1A, ZNF764, GPR55, TRIM16, ITPKB, TMX4, ADGRG1, TASOR2, CYP27A1, VASH1, ARG1, TLE6, VWDE, GLIS2, MMP15, PLEKHA1, KCNA5, CHGA, NHERF2, MEIS2, FABP1, KCTD21, CAPRIN2, FITM1, ENO3, HSPB6, ACSL1, CIAO3, POPDC3, LPL, SNAI1, MYBPHL, LMOD1, PHEX, CNTNAP2, IL20RA, DGKI, PFKP, AGPAT1, MN1, MYADML2, SLF2, IL17RD, BORCS8, CRIPTO3, NTS, SSH2, FAM24B, PIK3R5, KRT23, KRT17, PPP1R11, UBXN6, VIM, FKBP1A, TRIM69, NPDC1, HTR2C, AMHR2, CARMIL2, RBM24, RPA3, ECH1, VEPH1, PLSCR5, FSTL3, EGFLAM, CNRIP1, RCSD1, MAMDC4, ASPDH, DLGAP2, ACAA1, PAPPA, RIF1, STAC2, SH2D3C, ACTA2, PCDH19, DENND5B, TRIM71, TMEM64, BMP5, ID4, LTBR, PPT2, SALL1, NR1I3, GDE1, FGF4, PRKACA, WNT6, AK1, SLC1A2, BAD, EMP1, DCLK2, ATG4A, LPAR6, TRIM63, COL22A1, BOC, UNC5D, RFNG, TRAF4, CYC1, CAPN3, PRKCH, PHYHIP, JPH2, MIS18BP1, ZNF219, ZNF518A, FLT1, TPPP3, CYB5R1, GFAP, NKX2-5, MBD6, ZNF688, DACH1, LRRN4, TRAF5, CREB3L3, TUBB2A, TYROBP, NXNL2, SLFN13, LRP3, LAPTM5, LRTM1, ALAS1, B3GNT7, MYOM2, COXFA4L2, MLLT11, AMER3, TSPAN15, TBC1D10B, USB1, ZNF121, SHFL, CXCL5, SHE, GIPC1, BCL2L1, RELA, PLPP4, CAMK1G, DYRK1B, PRPS2, FRS3, COL15A1, SASH1, TNFRSF11B, CHL1, NTRK3, SMARCD3, COL4A1, SNAP25, LRRC63, TPRG1L, GLB1L3, ADIPOR1, NTN4, DUSP7, FCSK, KLHL41, ADSS1, AOX1, MYL7, COQ10A, MEGF10, SIAH3, LRRC4B, FDXR, COL9A2, UBE2L6, SH3RF2, ERVMER34-1, MED9, TM7SF2, SLC27A4, SDSL, PTMS, RALGDS, EMILIN3, FEZ1, TEX15, COL3A1, SHISAL2B, DRD2, EPN3, RETREG1, MEX3D, AKT1S1, NFASC, MEF2C, ERCC6L, TMEM53, DLK1, APBB1, PLAAT5, THAP8, GLIPR2, PDZD4, GRID2, MYRFL, ADRA2B, SLC2A9, RAI14, SLC14A2, IL23A, GLIS1, TMPRSS13, INTS6L, NANOG, NKTR, AKAP12, CDHR1, CLEC14A, BCO2, GRINA, PDK1, TSC22D4, TBC1D17, PLD3, KCNMB1, ISL1, ARFGAP2, BST2, ZNF205, LYL1, RING1, GPR176, ST3GAL3, LHX5, CLTB, TAL1, MECOM, CYSLTR2, HRC, AFP, PEAR1, RAB40C, RGS16, CISH, MVK, QSER1, CEBPA, MTFR1L, SESN1, CAMK2N2, BRD3OS, SCARF1, COL5A3, PRKAB1, PNMT, SERPIND1, SLC1A6, ADCK2, MEDAG, C6orf132, DIPK2B, KCNK3, MSRB3, CDKN3, N4BP2L1, TSPYL2, ZNF483, MCRIP2, SLC4A7, SACS, SPEG, TMOD1, PCED1A, NFE2L2, HES2, COQ9, ATM, POPDC2, VEGFD, TMSB15A, NOXA1, CREB5, MIXL1, HES4, FGF3, SULT1A2, UNC13A, ATP6AP1, SYNE1, INTS15, CLDN5, WFIKKN1, TM4SF18, SUGCT, SPAG4, ENG, UCMA, NASP, BTBD6, MYCT1, ZBTB22, LHX1, NFYC, GIMAP8, SEZ6L, ATP1B2, ZNF671, PRSS22, FBXO40, PPIP5K1, IL17B, KAZALD1, INKA2, HOXB3, CXCL1, DAP, LTBP1, SLC27A6, PAPOLA, CMTM5, CENPF, DOK7, CACNG6, VRTN, RBBP8NL, SALL3, HOXC8, SLC16A12, TNRC6A, KLHDC8B, TFEB, SOD3, DLL4, NFKBIZ, CD164L2, CDKN1A, RASL12, PPP1R1B, KCNQ1, CD93, ESAM, TGFB1I1, FOXE3, CFAP95, PPP1R16A, CASZ1, F2RL3, COX4I2, SLC47A1, SLC15A1, MYH13, JMJD8, CTNNA3, ABTB1, KRT7, PTGES, CCL26, TNNT1, VLDLR, SMYD1, GSTK1, ABRA, GSG1L, S100P, ROBO4, RIPPLY2, CSRP3, PLEKHH2, MT1X, C3orf18, BCAM, PARM1, MSL1, TACSTD2, USP21, KYNU, PDGFC, MXRA7, NDUFV1, KIAA2013, KLK5, COL11A2, FXYD3, C1orf105, MYL9, TGFBI, SYT13, RAB5IF, GBA2, FAR1, CD74, FGF17, MAFB, MASP1, RBM23, NDRG1, PRPF40A, WNT5A, TMEM71, ENTREP1, ACTL6B, MIEF2, ATP5MC1, CENPE, SP8, TMUB2, HOXB9, VGLL1, EEF1A2, SLC25A23, OSMR, PCK1, ACP2, REPIN1, AQP5, TPK1, CENPH, EIF1AD, ATF6B, JCAD, CCDC69, NECAB2, KITLG, NPY5R, RAB35, RNF207
